Paper: PMC4358319
Gene lists read by software from the paper's tables and supplementary files (Rummagene). Names were converted to human gene symbols, whatever the organism studied; row order is not kept.

Column: v1.xml-Table_1-New_name
Genes (33): FAU, RACK1, RPS10, RPS11, RPS12, RPS13, RPS14, RPS15, RPS15A, RPS16, RPS17, RPS18, RPS19, RPS2, RPS20, RPS21, RPS23, RPS24, RPS25, RPS26, RPS27, RPS27A, RPS28, RPS29, RPS3, RPS3A, RPS4X, RPS5, RPS6, RPS7, RPS8, RPS9, RPSA

Column: v1.xml-Table_1-Yeast_name
Genes (19): FAU, HTR1E, PSMD1, RPS13, RPS15, RPS16, RPS17, RPS18, RPS19, RPS20, RPS21, RPS23, RPS24, RPS25, RPS26, RPS27, RPS28, RPS29, RPS5

Column: v1.xml-Table_1-Human_name
Genes (20): FAU, RACK1, RPS13, RPS15, RPS16, RPS17, RPS18, RPS19, RPS20, RPS21, RPS23, RPS24, RPS25, RPS26, RPS27, RPS27A, RPS28, RPS29, RPS3A, RPS5

Column: v1.xml-Table_2-New_name
Genes (44): RPL10, RPL10A, RPL11, RPL12, RPL13, RPL13A, RPL14, RPL15, RPL17, RPL18, RPL18A, RPL19, RPL21, RPL22, RPL23, RPL23A, RPL24, RPL26, RPL27, RPL27A, RPL28, RPL29, RPL3, RPL30, RPL31, RPL32, RPL34, RPL35, RPL35A, RPL36, RPL36A, RPL37, RPL37A, RPL38, RPL39, RPL4, RPL41, RPL5, RPL6, RPL7, RPL7A, RPL8, RPL9, RPLP0

Column: v1.xml-Table_2-Human_name
Genes (28): RPL10, RPL10A, RPL14, RPL18, RPL18A, RPL21, RPL22, RPL23, RPL23A, RPL24, RPL26, RPL27, RPL27A, RPL28, RPL29, RPL32, RPL34, RPL35, RPL35A, RPL36, RPL36A, RPL37, RPL37A, RPL38, RPL39, RPL41, RPL7A, UBA52
